Source: Rummagene, which extracts columns of genes from supplementary tables. Genes are given as human symbols even where the study used another organism, and not in the table's order.

Genes (6): SELENOS ATF6 GAPDH DDIT3 SELENOK ATF4
Column: antioxidants-11-01264.nxml--Symbol
Caption: to our previous description [6]. The primers used in this study are listed in **Table 1**  Real-time PCR primersGAPDHSELENOKSELENOSCHOPBIPATF4ATF6

Paper: PMC9311522
